Source: Rummagene, which extracts columns of genes from supplementary tables. Genes are given as human symbols even where the study used another organism, and not in the table's order.

Genes (293): CCL5, LAMP5, ADORA2A, TNFSF10, CACNA1I, ISG15, RGS6, RNF222, H2BC9, IFIT1, BHLHA15, LAMP3, ADM2, WARS1, SAMD9L, EPSTI1, B3GNT8, TGFB2, PNPT1, SESN2, MMP13, NECTIN4, MAOB, MEP1A, SP100, CDK3, APOL3, HLA-B, H1-3, IRF2, GPR3, ACO1, APOL1, HSH2D, SOCS1, ACTA2, RUNDC3A, CHAC1, CFH, SLFN5, DGKK, SERPINF2, GRIN2A, PRF1, SERPINI1, TAP2, SP140L, OGFR, LYNX1, TRIM5, PROC, BCL2L14, DDX60L, INPP5D, UTP14C, GCNT4, LRRC66, OAS1, ACE2, CASP4, PML, FGF21, MTCL3, FRMPD1, PATL2, IFI16, PGBD3, PSMB8, TTYH1, SPDYA, ATF3, APOBEC3G, TDRD6, MUC19, ZNF560, CD274, KRT17, IL4I1, DHX58, CD68, STAT1, CCDC178, MT2A, PLAAT4, OAS3, CATSPERD, TNFRSF10D, ELMOD1, UBA7, MXRA8, TNFRSF1B, BATF2, PLEKHA4, SLC16A7, PPP1R15A, TLR3, PLA2G4B, PIGY, NT5C3A, INHBE, PHF11, TRIM25, RBCK1, DDX60, HLA-F, IFIT5, CXCL10, KLF14, CEL, IRF9, EPHB3, PARP14, PARP12, NLRC5, PLIN4, SP110, SHFL, MYZAP, PARP9, HERPUD1, BST2, NEURL3, H1-1, DUSP15, TM4SF19, GBP4, EGFL6, H3C11, TYMP, PRKD2, APOL2, TRANK1, KCNK6, RASGRP3, LIF, IFI35, FBXO43, IFI44, MX1, ATP10A, TRIM14, PTPRN2, TMEM140, KCNC1, BHLHE23, TMEM168, HLA-C, KHDC1L, IFITM1, DRP2, TVP23C-CDRT4, MMRN2, GLT1D1, DAW1, TAS2R31, CERK, NUPR1, IFIT2, FLT3LG, DDIT3, IFI44L, ASB11, CMPK2, SUMO4, JAKMIP3, IRF1, SAMHD1, DNAH5, EIF2AK2, REC8, HLA-E, CHRNA9, GMPR, ZNFX1, DERL3, STC2, BBC3, GBP5, CHL1, CSF1, RIPOR2, RSAD2, CCDC13, TDRD7, ZACN, ERN2, TMEM217, CELF5, OASL, LGALS3BP, SERPING1, CHST6, SMOC2, CGAS, ETNPPL, EGFL8, GBP1, IL1R2, ACHE, SPATA9, CPA4, UBE2L6, THEMIS2, MAFF, ISG20, BMPER, RNF213, H2AC12, IRF7, GDF15, DTX3L, MYLK3, PCDHA10, RIGI, GAL3ST4, TRIM6-TRIM34, PSMB9, BEST1, STAT2, SOX7, SAMD9, LY6E, ESM1, TAP1, SLC25A28, IFIH1, USP18, THPO, IFIT3, SHISA5, TSPAN11, TAPBP, CXCL11, IGSF5, AGPAT5, TRIM38, TRIM56, ZMYND15, B2M, SLC6A9, NMI, HELZ2, SECTM1, TMPRSS2, CCDC92B, ARB2A, FRMPD2, VIT, HERC5, APOL6, CABP7, CD36, SLC44A4, ESPNL, GBP3, TNNC1, GET1, GRP, ADAR, TBC1D7-LOC100130357, TAPBPL, CGB8, VWCE, RUFY4, TRIM21, IFITM3, CORO7-PAM16, HERC6, TRIM22, HSPA6, AGAP5, POSTN, PLSCR1, ETV7, H2BC1, PHYHIPL, GPR146, IFI27, EGR1, NDUFC2-KCTD14, RGS7BP, IFITM2, AGAP4, ANXA2R, F5, DDO, GPR75-ASB3, PARP10, ZNF816-ZNF321P, SLN, PDIA4, TMEM61, IFI6
Column: mmc1.xlsx-HEK293_data3_fc2___raw_p-Gene_Symbol
Caption: Multimedia component 1

Genes (1172): AP3B2, TAP2, ITGA11, KATNAL1, FOXO1, KLHDC8A, RCAN1, PSMB8, TRIM69, SLC9A3, CFH, PTPRN2, MDK, UBQLNL, EPHA4, SPATS2L, IL31RA, NKX3-1, PTK7, VCAM1, MMP10, HLA-E, ABCC8, DDX60, CAT, LRRN3, BEX2, LHFPL4, UNC5CL, GPR132, ADAR, ACTA2, BTN3A1, TMEM265, MAP2, LAP3, TAS2R5, ETS1, PAX5, LPCAT2, PDZD8, PPP1R15A, CD302, RNF213, LHX9, IL6, ABCA6, RAB6B, CFAP58, BCL2A1, IL20RB, PMAIP1, FBXO32, HTRA3, USP18, NUTM2E, IFIT3, EXT1, CMPK2, E2F2, RMDN2, AP1M2, MCM4, SLC7A7, BTD, H2BC15, FLRT3, HADH, SDC3, ANGPTL1, COL26A1, AASS, NUDT8, SP9, SERPINB8, PDK3, AFP, TXK, ZFP92, OASL, CD22, PLA2G12A, TRIM31, ENTREP2, PRDM8, NT5C3A, ARMCX1, E2F8, RGS9, SORL1, FRMD4A, TCF19, NEXN, TGM2, GDA, DDN, PKD1L1, PSMB10, CBX5, DDIT4L, SCD5, TMEM62, IQGAP3, GATA6, CHML, CACNA1I, C1S, H2BC10, INCENP, CDK1, H1-3, ATP5MF-PTCD1, S1PR2, COLEC11, CLTRN, SFXN2, KLHL3, PLSCR1, NDUFC2-KCTD14, HRK, APLN, ABCA4, FILIP1, SYT3, H4C2, CHST2, N4BP2L1, SLFN12, HLA-C, CREBRF, CHGB, TUBB4A, GET1-SH3BGR, FOXD2, MND1, KLHDC1, DLGAP5, H2AC14, MYB, PROS1, GMDS, DNAJB5, ATOH8, GATA3, PRKD2, RUBCN, CD34, C4A, PSME1, UGT1A9, CMTR1, SAPCD1, GRIK5, NOTCH3, KLRC2, CENPK, ZNF493, RGS16, LIG1, OSR2, MCTP1, SLC2A14, RBFOX3, SAMD4A, PAPPA2, DHCR7, SOCS1, GRIP2, MCM10, AKR1B15, SLC15A3, CENPS, B2M, VGF, LPCAT3, SLIT1, SAA2, ZNF304, COXFA4L3, NCAPD3, EXD1, NR4A1, CITED2, PRXL2B, AR, H4C9, DDX60L, NIBAN1, PCYOX1, GARIN1A, LY6E, H3C7, SMIM31, CCL20, EBP, HSPA5, PAX8, PDGFRL, SULT1A3, PRKCE, LIPG, TNFAIP3, ELL3, USH1C, CDH6, TSPAN11, RTKN2, PLEKHA4, TMEM63C, CX3CL1, FECH, H4C1, NR1D2, SPC24, TRIM38, DNM3, RAP1GAP, KIAA1217, DTL, CXXC5, HDX, CXCL2, CACNG4, GALNT11, LRP4, MEGF9, DNER, TMEM106A, FRMPD4, HLA-A, CELSR1, TRIM29, CPT1C, BCL2L10, SLC7A6OS, PC, CALHM5, CLSPN, H2AC21, FYB1, TTC36, FAM81A, HLF, PDZD2, C1R, RDH5, SP100, PDE2A, TM4SF19, MARCHF4, DOC2A, ADRB2, MUC19, CDCA7L, TRIM56, PTPRH, PABIR3, FADS1, PEX5L, UNC5B, GTPBP1, RNF19B, HOXB4, HOXC11, GCNT4, BEX4, RIGI, OAS1, MCF2L, INSIG1, ZNF582, TNFAIP2, RELB, INPP5J, C21orf58, PILRB, TREX1, GLCCI1, NLGN4X, KIF26A, IFI44, H2BC13, SLFN5, AVIL, TENM3, RFPL2, TRIM14, BANP, RIMS3, DRC9, DCAF4L1, H2AC4, TRIM34, H2BC11, UCP2, ZNF487, DACT1, AMZ1, ZNF536, TLR3, SLC27A3, H2AC12, KIRREL3, MT-ATP8, GNAI2, OTUD1, DHRS2, TRIM21, MOV10, S100A2, H4C3, TAS2R10, SERPINF1, VSTM2L, STC2, ERAP1, TRIM2, C1GALT1C1L, SNTB1, OGFR, DCLK1, IGF2, GM2A, H4C8, NCF2, C4B, PTGER4, PIGY, SAA1, IFI27, INA, TAMALIN, BMPER, CFB, SAMD9L, GPR37, PLXNA4, CCNA1, GAS2L3, FXYD2, IKZF4, H2BC18, ZCCHC2, C14orf132, NES, KCNV1, CSPG5, E2F1, NKX2-8, IRF2, BTN2A2, TMEM37, APOL6, PCDH10, NR4A2, IL1A, LTB, EFNA1, NUTM2B, ANKS4B, LOC112694756, CRYBG1, IL3RA, PML, ARC, HDAC9, BRINP2, CDCP1, PARP12, CNTN1, MTARC1, PCDH1, GFRA2, USP17L7, ACAN, GAS7, TBC1D2, MAD2L1, SC5D, MAPT, MB21D2, HMGB3, PRDM16, DOC2B, AKR1C1, H3C13, LOC400499, RET, IL12A, MMP17, FGF12, PDE4C, SLC6A13, STAT5A, BMP6, EFNB2, CRYL1, CFAP54, SPP1, CXCR4, DHX58, NR1D1, EPS8L3, XRCC2, MAPK13, HK2, RAB37, NCAPH, TMEM156, C11orf96, GIP, CPLX2, RASGEF1A, SPTSSA, ABCG2, DHRS9, PARP14, IRF7, BMERB1, KTI12, PHF11, NLRC5, TSPAN18, N4BP3, SLC1A1, TBC1D8B, TMC8, SYNE1, HIP1R, PLCG2, SLC29A4, SH3RF3, MALL, RHCG, SULT1A4, SEC16B, HERC6, PDE1A, GRB10, CDK18, IFIT1, ASIC1, SLC23A1, IMPG2, LRATD2, TRAFD1, IL32, TNFRSF6B, EHD4, SYTL5, FADS2, TTC32, MBOAT2, H4C4, PLXNA2, ITGA2, RNF180, NEURL1B, METRNL, ARMCX5, BEND6, TMEM14A, BCO1, FIBCD1, FTCDNL1, BCL2L13, TRIM5, H3C11, USP43, GOLGA8S, ASPM, EREG, EMP2, APOL2, HLA-B, CHMP5, C6orf58, C2orf66, MIMS2, TAP1, PRSS16, BRSK2, KCNJ12, ACHE, ZNF547, LHX4, IFIT5, MAST1, MX1, DSCC1, SEC24D, CCL2, EPS8L1, CCND3, TXNIP, RGS2, SLC3A1, ASF1B, TMED7-TICAM2, ITGA7, SH3BP2, JAK2, C2CD4A, NFKBIZ, IRF9, NFKB2, GPC1, BCAM, HRH2, CENPU, GUCY1A2, BHLHE41, IFI35, PEG10, SYNPO2, H2AX, CASP6, SIRPB1, GBP2, SLC2A12, ZSWIM3, PI4K2B, ALDH3A1, TRIM22, RAC3, SBK3, KCNJ16, BCL11B, RRM2, MLKL, SQOR, SDHAF3, GCSH, TRIM25, SMIM38, MYCBPAP, NFIL3, RASGRP3, SPDEF, STMN1, HSP90B1, SERPINE1, RAB3D, SAMHD1, RIMKLA, RILP, KIF11, EDN2, H1-2, IGFL4, H3C1, SERPINI1, PRICKLE1, B4GAT1, SFRP4, OCEL1, ZNF107, IMPA2, MYPN, H3C2, PNPT1, TMEM97, MT-CO3, FOXJ1, DLG2, CXCL10, MAFA, PSME2, SAPCD2, RFLNB, BIRC3, MYH10, PARP9, PFKFB4, NEIL3, OLR1, TRADD, HLX, TPD52L1, ATP8B3, DNAJC25-GNG10, IL17RE, DPF2, CA9, IL7R, TNFRSF14, FAABTP, FCMR, TNS1, PFN4, RECQL4, IFIH1, CXCL16, PAK3, HES7, HSPA6, HRH1, CDCA3, NMI, HOXD10, H2BC17, TTLL7, FARP1, F2RL2, CACNB4, PLAUR, ICAM3, SESN3, PRADC1, CACNG6, LIMA1, KCNJ15, SYNE3, XKRX, RNASE4, TMTC4, PAQR4, NLGN3, POC1B-GALNT4, DUSP10, WNT9A, GPATCH11, HSD17B6, SERPINA3, CDC50B, DBF4, SGO1, MXD3, FZD4, IGFBP6, SSUH2, CIDEC, GBP1, HERC5, CDS1, SLC45A4, SPINT1, LY6K, SPC25, CLDN2, FYN, DNAH12, ERAP2, ULBP2, SLC12A2, PRIM1, INTS6L, TNFRSF1B, CIT, SPHK1, NDRG3, CERK, CPEB3, BSN, HIVEP2, FAM111B, WARS1, HELLS, FAM229A, LRP1, SLC25A21, HLA-F, BATF2, ENTPD2, MISP3, PLPPR3, MRC2, H2AC13, TNFRSF25, SAMD9, NEK5, SKA1, PCDH9, MYZAP, COL12A1, SLC8A1, WDR76, STAT1, GAL3ST1, H4C13, CDC45, H2BC14, XAF1, PIP5KL1, ISG15, MSX1, QPRT, KNL1, LRP1B, TTC6, MXD1, PCSK9, DNAH17, HEATR5A, IRX3, NDRG2, BHLHA15, CEACAM1, APOBEC3F, GATM, HFE, ITGAM, CASTOR2, UBA7, IFI30, FICD, KCNN1, CLEC4E, HTR1F, UBD, VIL1, INHBB, MAP7D2, ABCA10, ZNF462, DCDC1, LRRC45, VWA1, SLC2A3, TTC39B, PCYT2, IRAK2, IRF1, EBF4, RHBDL3, CD163L1, SHROOM2, TMT1B, CARD14, TICAM2, CEP55, NFKBIE, ADSS1, NFKBIA, C20orf141, VAMP1, ZC3HAV1, ULBP1, GCHFR, ICMT, CARHSP1, ARPIN-AP3S2, PCDHA3, ZNF367, PLXND1, C4orf33, MED12L, SH3KBP1, ZC3H12C, SMPD1, GMPR, MYORG, ZNF79, REC8, LAMA2, CRIP2, PARP8, H2AC6, CAMK2N1, CSF1, ADAMTS16, DYDC2, VAV3, FOXD3, ARHGEF39, RRAD, SOWAHB, CRELD2, WHRN, FHL3, CTDSPL, CATSPER2, IFITM1, CYTH4, PIK3IP1, LAMC2, RGS3, CASP7, SPARC, RFC5, CNRIP1, TENT5A, CDH23, DCP1A, COL21A1, NFE2L3, IL23A, H2AC16, ZFHX2, AKAP12, TICAM1, TTLL1, H3C12, KCNQ3, CDON, DHFR, H2AC15, CD274, FOS, ZNFX1, SPMIP1, SLC46A3, BTN3A3, RAB26, ERCC6L, DISC1, ERN1, SECTM1, XDH, STARD13, MKI67, AXL, CFAP70, H2AZ2, DPYSL5, KCNK15, PAPPA, TNFSF14, CYP27B1, CLDN23, WHR1, PSMB9, TRANK1, PARP10, ANKRD24, PCDHB6, E2F7, ELAVL2, PCDHGA3, NOS2, HES4, COL7A1, THTPA, SGO2, NAPA, HELZ2, CTSS, SLITRK6, CASP4, GNG2, LEPR, TM4SF20, KLF4, MT1X, IFIT2, ARAP2, IDH2, IL15RA, EBF1, RNF157, TEF, BRI3BP, C17orf67, KHK, COL11A2, PBK, DUOX2, PXDC1, SLC9A2, PIMREG, CLEC2B, H1-5, ARRB1, MATN2, TLE4, H2AC17, MYD88, TMEM170B, IDO1, GPRC5B, ADGRE1, TMEM171, EBI3, PALMD, CENPI, ZBTB43, MAFB, ORAI3, VASH1, LOC114841035, OLFML2A, NCOA7, NFASC, AZIN2, ENKUR, BCHE, DNAI4, DNAH3, CEP295NL, FOXD4L1, IFITM2, H2BC5, BACH2, GFAP, RNF227, RBCK1, MOSPD3, KIF15, SP140L, MSRB1, SRD5A3, ITGB3BP, PRODH, CBLN3, NT5DC2, TDRD7, LRRC32, GTPBP2, C10orf62, NRGN, HAS3, ELOVL7, OAS2, SNRNP25, PCDHA11, CYTH1, DLL1, SDC4, PDE6G, NEURL3, COLGALT2, MARCHF3, FBXO6, EXO1, KCNJ8, FBXL7, CCDC169, EIF2AK2, ADCY5, TNFRSF9, PLAAT2, ALDH3A2, KCNQ4, DUOXA1, CYLD, PDGFD, GYG2, CYP4F3, ETV1, CNP, AKR1B10, CRACD, GGH, LGALS9, KRT4, RFC3, NT5M, MUC5B, CHEK2, MCM6, IFI16, AMHR2, GREM1, DOCK4, ZEB2, HERPUD1, CD38, MYO15A, TNFSF10, SPOCK3, ARL14, DHCR24, PRR11, CREB5, PROC, ANKRD33B, KLHDC7B, SLC4A8, SCARA3, RASSF10, TMEM140, MOB3C, CIMIP5, SP140, LRCH2, C2, MAP1A, BEST3, CBX2, TBC1D14, ACO1, LGALS3BP, CLDN4, CCN3, TYMP, TRAF1, HYOU1, TRIM36, ATP10A, SSTR2, STOX1, SUSD4, ZWINT, FOXD4, TRIB3, ZDBF2, DDC, CDK14, PPM1K, KMO, DTX4, LGI3, CDKN1C, ZNF671, CKAP2L, AKAP3, DDO, CD68, CENPA, SEMA4G, RGS22, PERM1, LAT2, ESCO2, PRSS27, IDI1, ANKFN1, DLX2, APOL1, MAFF, COL5A3, RDM1, TNFSF15, C5AR2, PRDM6, PDCD1LG2, DCHS1, BLZF1, CCDC40, SP110, TCEA3, RASGRF2, ZBTB42, PCLAF, TRIM55, CSRNP1, KCNT2, H2BC6, H1-6, TMEM229B, CCN2, PPP4R4, GBP4, BBC3, PIWIL2, LAPTM5, RIMS2, ARRDC4, CAPS, PLA1A, TYMS, KBTBD3, KRT17, HOXA11, ABL2, H3C3, PALM3, GNAZ, HCAR2, RUNX2, CDYL2, TNIP1, RBM43, H2AZ1, CCNE2, XRN1, SLC25A10, GAMT, SNED1, STARD5, PCDHGA12, KRTCAP3, MT2A, PIK3AP1, SPTBN5, SYNJ2BP-COX16, DNPEP, ST14, SCO2, CHAC1, PGBD3, OAS3, TENM4, NUF2, STAT2, REEP6, BTC, HTRA1, HACD4, FMC1-LUC7L2, FST, GPX2, COL17A1, ELOVL3, FOXN3, COL3A1, PPP1R16B, GCA, KRT34, CCL5, SHMT1, SHFL, OPTN, SOCS3, AKR1C2, AKR1C8, REXO5, ZSWIM4, DEPP1, MT-ATP6, GBP3, SMIM5, RND3, TNC, H2AC11, PLA2G4C, COMMD3-BMI1, INHBA, SCD, MYBL2, HEG1, TAPBPL, ISG20, IFITM3, TSPAN7, SCG2, ITIH2, THEMIS2, TMCC3, DTX3L, HGD, KLRG1, TLE2, MVK, NTN1, UBE2L6, NTRK3, DDIT3, RRBP1, BCAS1, PLAAT4, H2BC3, CIMAP1B, DTX1, TCN2, PADI2, FGFR3, ID4, IL11, NOD2, SYBU, FAM186B, CXCL8, DPEP1, ACSL5, MAF, CCDC80, CCNA2, CMKLR2, PCDHAC1, IFI6, GOLGA7B, CLDN1, ANXA13, NOCT, UBE2T, BCL2L15, ICAM1, LONRF2, MAPK8IP2, EPHX1, SLCO5A1
Column: mmc1.xlsx-A549_data3_fc2___raw_p-Gene_Symbol
Caption: Multimedia component 1

Genes (680): ASB2, BCAM, CXCL11, NRL, L1CAM, GPRIN3, PITPNM3, TRIM22, MMP13, GLI1, CFAP73, SLC14A1, SUOX, DUSP6, ACSF2, RASL11B, GLIPR1, YOD1, F13B, SNAI1, TRIM34, RPS6KC1, ITGA1, WNT11, MAP1A, FUT1, IFIT5, UCP2, VRK2, SDC2, ATP2B3, INHBA, GPR87, LRATD2, SHISA5, TMTC1, IFI35, PIGY, PTGIS, FGF1, CBLN2, HOGA1, NUDT18, PLEKHG4B, DHX58, LDHC, TMEM72, PLAUR, FZD6, LBH, ADAMTS1, ZNF425, SLC15A2, ERAP2, SLC16A6, PTCH1, IFITM3, ARHGAP20, VASH1, SLCO4A1, COL1A1, PRF1, FAM228A, COL4A1, PMAIP1, PPP2R2B, CYS1, SMTNL2, IL31RA, CSRNP1, GBP2, EVA1B, CTXN1, FGF21, CACNA1H, CCDC159, RAB3C, CAPN8, UBA7, ISG20, SOCS1, SLC6A9, IL15, KCND2, JUND, SOSTDC1, TFAP2A, MROH7, CD274, TDRD6, OAS1, PLAT, SP140L, MAN1C1, ANGPT1, OAS3, ZNF423, SLC15A3, FLRT2, DDIT3, RNF213, GTPBP2, ATP6V1C2, STAC2, CXCL12, EHF, NTN4, CNGA3, OTUB2, TMEM140, ST3GAL1, PAPSS2, ANKRD30A, CCDC40, HPN, KCNJ8, PPIL6, ABHD6, PLLP, GPM6A, FOS, IMPA2, SLC2A12, FOXO6, BRINP2, AXIN2, KCNE1, PLCD4, LGALS9, SLFN13, FRMD3, COL26A1, MMP10, CXCL10, RAB11FIP4, SESN3, ID3, DNAI4, ACKR4, IRF7, TRANK1, STRA6, TRIM21, KIF26B, BMP4, NACAD, SLFN5, GAST, ANKRD60, NPTX1, WNT6, ARL4C, ARRDC4, PROB1, ARHGAP28, TTN, TRIM24, ANO3, PIK3C2G, ESRRG, SAMSN1, TMEM200C, ABAT, PPM1H, SPSB4, SLC12A8, TLR3, CCDC89, PEX11A, ASB5, SMAD6, KATNAL2, RASAL1, LGR6, SPOCK1, PARP12, PML, TRPC5OS, DOCK4, GARIN2, COL25A1, VASN, CCDC183, MYL9, GRAP2, FER1L6, SAMD9, CFH, LRRC32, TOR1B, SLC6A16, APOL4, CITED2, ADAMTS8, LGR5, GXYLT2, LRRC75A, FIGNL2, SMPD3, FRY, ELF3, HPGD, PSMB9, EDN2, APOL2, TSPOAP1, GAS6, GBP3, MYOZ3, B2M, ALDOC, CABP5, IFITM1, ZBED3, TRPV1, FZD2, BAMBI, PLIN4, PPA1, ETV4, PTPN22, TRIB3, FBN1, CDH16, SSTR3, SORBS1, NRXN1, CMTR1, HMGN5, IFI27, SYT8, ADGRF4, GRIN3B, PLSCR1, CCDC106, BATF2, ANTXR2, DNAJC3, CDH13, CHST4, SOWAHA, CFAP43, ST3GAL6, HTRA1, ACOT4, BCL2L14, KLRG2, CRELD2, DCDC2, FILIP1L, SYT10, FLRT1, ADGRB2, PRRT2, RHOBTB1, EFCC1, NTF3, SERPINA5, MOV10L1, VEGFC, NEURL1B, PAPPA, TRIM5, HERC6, C5AR1, ADAMTS10, NTM, CPA4, XAF1, ABCA13, IFITM10, GPIHBP1, MAML3, SAMD9L, GMIP, PIP5K1B, NT5C3A, LAMC2, TRIM63, HSD11B2, KRT19, ARHGAP30, SLC20A1, SLC52A3, DLX2, FGFRL1, TRIM38, HYOU1, ANKRD34B, ATP1A2, UBE2L6, SEMA3E, IFIT3, BDH1, NECAB1, IFI44, ACO1, IGFBP5, PRODH2, GPR137C, SCEL, SERPINA6, CPN2, NOTCH3, PLXDC2, CRIP1, RAP1GAP2, FMR1, SLC16A7, SLIT3, TLL1, CDH26, TENT5A, TRPM3, MLKL, CELSR2, DPYSL5, XKRX, IFIT2, ZNF385B, KIF12, SEMA4A, SORBS2, IL18RAP, GADD45B, SLC17A1, GPR37L1, TNFSF10, HABP2, DMPK, DPYS, MYBPH, IL1A, ID2, OLFM2, NHLRC1, MMP1, NTN3, VEPH1, MALRD1, MYD88, AR, FBXO30, TRABD2B, SHANK1, SORCS2, PDE7B, HERPUD1, DTX3L, MMP11, IL1RN, MEGF6, ADAMTS16, FGFR2, MEX3B, PI4K2B, CSGALNACT1, PRSS58, NEBL, SHROOM2, WARS1, GNG7, GDF15, AGAP2, IRF9, ARK2C, FADS2, SP110, PARP9, FJX1, APOBR, HSP90B1, NKX3-1, PCDH7, FOSL1, PARP10, SORCS3, LEPR, IFIT1, SHC4, COL14A1, TET1, PEG10, CAMK2N2, AMPD3, ZNF589, DHRS2, PAPLN, FASLG, COL9A3, IFI16, CRISPLD2, DOC2A, WSCD2, ANO2, CCDC148, PLEKHA4, KCNJ2, PDIA4, NACC2, IRF8, OLFML2A, PBX1, PINLYP, BEST1, GLIS1, IDO1, SYTL2, TMOD1, UAP1, RIGI, RPS6KA2, ZC3H12C, TAP1, KCNJ16, DHRS3, FMN1, COL18A1, ERBB4, SAXO1, NR1D1, PCOLCE, THBS2, TNFRSF19, MAST1, MAT2A, NOTUM, ZFP36L2, PXDN, WNT4, DNAJB13, MYBPC2, EPHA7, COLEC12, LIPH, PRICKLE2, KCNA4, SMIM2, VCAN, UPK3B, HUNK, OLFM4, MYEOV, RICTOR, TMEM86A, PDE9A, ZBTB49, NHS, DMRT1, FAM227B, SLC26A2, MFSD2A, ZMIZ1, ALOXE3, ALDH3B2, ETV5, SAMD11, POU3F3, EAF2, SLC1A3, TMOD4, PRSS35, TAP2, ERRFI1, TGM4, SCN9A, DNAJB9, SHBG, TMEM156, PRADC1, ITGB4, PRRT4, MARCHF10, NAPA, ATP1A3, SH3BGR, TRAF1, KRT15, RGS2, ZNF488, MMP28, CD34, ATP8A1, EXOSC9, DCDC1, DAB1, HSPG2, MAFF, DUSP5, KLRC1, APOBEC3H, CCDC70, ST8SIA1, ARC, OTOP2, CEMIP, RTN4RL1, TTYH1, TRIM25, CSPG5, MXD3, ADAMTS2, FSCN2, C8B, PDGFD, DDR1, ENC1, INSC, ATP6V1E2, IL6, CDC14A, NPY1R, TDRD7, MTURN, ARHGAP8, NOG, KLF4, MOV10, LMO1, GRIK2, SUCNR1, ZNF267, PTPRB, EIF2AK2, CD164, BST2, IDI1, ELL2, CCN5, ZMYND10, TSPAN11, USP18, KCNH3, TRIM50, VAT1, LMO2, PSMB8, CFHR4, KLF2, EFNB1, DNAH5, SIGLEC15, CASTOR2, SP100, ISG15, CORO1A, TSHZ2, SOX2, NR1H4, PKHD1, ZC3HAV1, F3, HES6, PRR5L, DENND2A, AMIGO2, FCGR2B, NLRC5, OBSL1, ATP6V0D2, FGFR3, IGFBP7, ZNFX1, ANKRD13A, CACNA1G, PDZK1, FBXO39, DLL1, NIM1K, CATSPERG, AP3B2, TNFSF13B, ZG16B, CLDN1, IL7, PYURF, CEBPD, GIMAP2, WNT9B, JCHAIN, CNTNAP2, CTSD, C1QTNF6, BHLHE41, TRIM14, ZNF837, LGALS3BP, SPRY4, PDGFB, SYCE1L, SEC24D, CCDC92, DRAXIN, DPYSL2, PIANP, ESPN, RNASEL, RUFY4, SKIDA1, RGS5, ETV1, RAB27B, SP140, GIMAP6, HELZ2, MOB3C, JAK3, CRB2, CCDC180, VAV3, ADAMTS9, DYDC1, PLA2G4A, ID1, RIPPLY3, XKR4, NAV3, LRRTM2, SSTR5, HSPA5, SERPINB8, ARHGAP33, SLC12A1, ASTN2, MSC, ULBP1, HSD3B7, TCEA2, COL28A1, TMED5, BHLHA15, ADAMTS12, PDGFRA, NMI, PCDHB10, MEX3D, BLZF1, LRRC7, PGBD5, CD24, SYNPO, C1QL4, MMP9, CASP4, TNFAIP3, DPYD, DTX4, SAMHD1, TXK, STAT2, TNFAIP6, IFI6, IFNAR1, RCAN2, CSF2, ITGA8, IER5L, HSPA1A, DNAAF19, CASP8, LNX1, EVI2A, PANX1, RAG1, C3AR1, DERL3, PARP14, ZFAND2A, FOXC2, FAM171A2, ADAMTS18, FOXE1, ANOS1, MT-ND1, ARL14, PTPRR, GATA3, RAB30, ADAMTS15, CD68
Column: mmc1.xlsx-MARC-145_data3_fc2___raw_p-Gene_Symbol
Caption: Multimedia component 1

Genes (39): XAF1, UBA7, OAS2, USP18, IFIT3, IDO1, DHX58, HERC6, IFI44L, CMPK2, MX1, SLC15A3, PARP10, APOL1, CXCL11, IFITM1, APOL2, GBP1, SAMD9L, APOL6, RIGI, IRF7, IFIT2, OAS1, CXCL10, IFIT1, CCL5, PINLYP, TRIM22, IFI6, IFIH1, ISG15, RSAD2, BST2, SEC16B, IFI44, OASL, KLHDC7B, IFI27
Column: mmc3.xlsx-Table_S1-Unnamed_1
Caption: Multimedia component 3

Paper: PMC10709056
